Paper: PMC11263684 (part 8 of 8)
Source: Rummagene, which extracts columns of genes from supplementary tables. Genes are given as human symbols even where the study used another organism, and not in the table's order.

Column: 12276_2024_1259_MOESM2_ESM.xlsx-MN-Effector_T_cell
Genes (266): ABHD14B, ABLIM1, ADD1, AKAP13, ANAPC16, AP1M1, AP1S2, APEH, APEX1, ARF4, ARF5, ARHGAP15, ARL6IP4, ASF1B, ASPM, ATAD2, ATOX1, ATP1B3, ATP5F1B, ATP5F1D, ATP5MC1, ATP5MJ, ATP5PF, BABAM1, BAG6, BCL2L1, CBR1, CBX1, CCDC93, CCNB2, CCT3, CCT8, CD2BP2, CD63, CDC20, CDC26, CDC5L, CENPW, CFAP20, CGGBP1, CIRBP, CISH, CKS1B, CLEC2D, CLPTM1L, CLSPN, CNPY2, CNST, COMMD6, COX16, COX17, COX5B, COX8A, CPNE1, CSNK2B, CTBP1, CTNNBIP1, CXCR3, CZIB, DCAF13, DDA1, DDRGK1, DEK, DKC1, DLD, DNAJA2, DNAJB11, DNAJC19, DNAJC9, DNMT1, DR1, DUT, ECH1, EEF1A1, EI24, EIF2S2, EIF4G1, EIF4G2, EIF4G3, ELOC, ENO1, ERH, ERI3, ESD, FAM162A, FAM24B, FAM32A, FDFT1, GALT, GET3, GOLGA8B, GPAA1, GPSM2, GSTO1, H2AC11, H2AZ1, H4C3, HAT1, HDLBP, HELZ, HLTF, HM13, HMG20B, HMGB1, HNRNPAB, HNRNPF, HSP90B1, HSPA1B, HTATSF1, IARS1, IARS2, IDH2, INPP4A, IRF9, ISYNA1, JUN, KAT6B, KDM6A, KHDRBS1, KXD1, LNPEP, LSM14A, LSM5, MAD2L1, MCMBP, MCTS1, MIEN1, MIS18BP1, MLF2, MRGBP, MRPL18, MRPL28, MRPL33, MRPS12, MRPS18C, MRPS30, MSN, MT2A, MTHFS, NAA20, NAXE, NDUFA3, NDUFAB1, NDUFAF3, NDUFAF8, NDUFS4, NDUFS6, NME2, NUDT21, NUDT5, OSGEP, PA2G4, PARP1, PCNA, PDIA6, PEBP1, PEDS1, PGP, PHF14, PMF1, PNRC1, PPA1, PPAN, PPIB, PPP2R1A, PPT1, PRKRIP1, PRP4K, PSAP, PSMB6, PSMC4, PTBP1, PTOV1, PTPN1, RAB4A, RAB7A, RAD21, RAF1, RBM42, RCAN3, REST, RFXANK, RHEB, RNASEH2A, RNASEH2B, RPL10, RPL19, RPL26, RPL26L1, RPL30, RPL34, RPL36, RPL41, RPL7A, RPL7L1, RPLP1, RPLP2, RPS15, RPS15A, RPS24, RPS25, RPS27, RPS27L, RPUSD3, RRP7A, S100A11, S100A6, SAMD3, SBDS, SEM1, SETD5, SIGIRR, SKIC8, SLC25A11, SMAP1, SMARCE1, SNRPB, SNRPC, SNRPD1, SNRPG, SPCS1, SRA1, SRPK1, SRRM2, STMN1, STOML2, STX4, STX8, SYPL1, TERF1, TFAM, THOC3, TK1, TMEM14C, TMUB1, TNFSF10, TNFSF9, TOR3A, TPM3, TPM4, TRPC4AP, TTC17, TTC27, TUBA1B, TYMS, UBB, UBE2A, UCHL5, UCP2, USB1, USP11, USP33, UTP11, VDAC3, VIM, VPS26B, VPS72, VTI1B, WBP4, WDR43, WDR74, XAB2, XAF1, YWHAE, YWHAH, ZNF236

Column: 12276_2024_1259_MOESM2_ESM.xlsx-MN-Proliferating_T_cell
Genes (1684): A1BG, AAAS, AAMP, ABCB5, ABHD12, ACAA2, ACAT1, ACAT2, ACLY, ACOT2, ACOT7, ACP1, ACSS1, ACTG1, ACTL6A, ACTN1, ACTN4, ACTR1B, ACY1, ADAM15, ADAMTS1, ADAMTS3, ADAR, ADARB1, ADI1, ADSL, AEBP1, AFG3L2, AGPAT3, AGRN, AHCY, AHCYL1, AHR, AIMP2, AK1, AK2, AKAP6, AKAP9, AKR1A1, AKR7A2, ALAS1, ALDH16A1, ALDH2, ALDH7A1, ALDOA, ALG5, ALK, ALKBH2, ALYREF, ANAPC11, ANAPC5, ANKRD11, ANKRD17, ANKRD28, ANKRD44, ANLN, ANP32A, ANP32B, ANP32E, ANXA2, ANXA4, ANXA5, AP1M1, AP1S2, AP2A1, AP2S1, APBB1, APEX1, APH1A, APMAP, APOBEC3H, APOC1, APOC2, APOE, APOO, APP, APRT, ARF4, ARHGAP10, ARHGAP15, ARHGAP42, ARHGEF12, ARHGEF40, ARID4A, ARIH1, ARL2, ARL6IP1, ARMC1, ARMC6, ARMCX3, ARPC1A, ARPC5, ARPC5L, ASAH1, ASF1B, ASPM, ATAD2, ATAD5, ATF3, ATG4D, ATIC, ATOX1, ATP1A1, ATP1B3, ATP2A2, ATP2A3, ATP5F1A, ATP5F1B, ATP5F1C, ATP5F1E, ATP5MC1, ATP5MC3, ATP5MF, ATP5MJ, ATP5PB, ATP5PF, ATP5PO, ATP6V0B, ATP6V0E2, ATP8A2, ATRIP, AURKA, AURKAIP1, AURKB, AZGP1, B2M, B4GALT3, BACC1, BACE2, BAG1, BAG3, BANF1, BARD1, BAX, BAZ1B, BAZ2A, BCAS2, BCAS3, BCL2L12, BCLAF1, BDP1, BEX3, BEX4, BID, BIRC5, BIRC7, BLVRB, BOD1L1, BOLA3, BOP1, BORCS7, BRCC3, BRI3, BST2, BTBD3, BTG1, BUB1B, BUB3, BZW2, C12orf75, C14orf119, C17orf58, C18orf32, C1QB, C1QBP, C1QC, C1orf122, C3orf38, C8orf76, C9orf40, C9orf78, CACYBP, CALD1, CALM1, CALM3, CALU, CAMLG, CAMTA1, CAPN3, CAPNS1, CAPRIN1, CARD19, CARHSP1, CARM1, CASP1, CBR1, CBR3, CBX1, CBX3, CBX4, CBX5, CCDC124, CCDC14, CCDC167, CCDC28B, CCDC34, CCDC43, CCDC88A, CCL3, CCL5, CCN1, CCNA2, CCNB1, CCNB1IP1, CCNB2, CCND1, CCNK, CCT3, CCT4, CCT5, CCT7, CCT8, CD14, CD151, CD320, CD36, CD37, CD3D, CD3E, CD3G, CD48, CD52, CD59, CD63, CD69, CD7, CD8A, CD8B, CD9, CDC20, CDC25C, CDC45, CDC5L, CDC6, CDC7, CDCA2, CDCA3, CDCA5, CDCA7L, CDCA8, CDIPT, CDK1, CDK13, CDK17, CDK2, CDK2AP1, CDK4, CDK5RAP2, CDKN2AIP, CDKN3, CDT1, CEBPD, CENPA, CENPE, CENPF, CENPH, CENPK, CENPM, CENPN, CENPQ, CENPS, CENPU, CENPW, CENPX, CEP135, CEP152, CEP295, CEP43, CEP55, CEP57, CFAP20, CFAP298, CFDP1, CHAF1A, CHCHD1, CHCHD10, CHCHD6, CHEK1, CHERP, CHMP1A, CHORDC1, CHTOP, CHURC1, CIAO1, CIAO2A, CIAO3, CIC, CIP2A, CIT, CKAP2L, CKAP4, CKAP5, CKB, CKS1B, CLEC11A, CLIC4, CLIP4, CLK1, CLPTM1L, CLSPN, CLTC, CMSS1, CMTM7, CNDP2, CNN3, CNOT4, CNP, CNPY2, COA3, COIL, COL6A1, COL6A2, COMMD4, COMMD6, COMMD9, COMT, COMTD1, COPE, COPRS, COPS3, COPS6, COQ4, COQ5, CORO1C, COX17, COX20, COX5A, COX5B, COX6A1, COX6B1, COX6C, COX7B, COX8A, CPNE1, CREG1, CRIPT, CRTAP, CRYAB, CSAG1, CSE1L, CSKMT, CSNK2B, CST3, CST7, CSTB, CTBS, CTNNA1, CTNNAL1, CTNNB1, CTNND1, CTPS1, CTSL, CTSZ, CTXN1, CXCL2, CXCL3, CXCR4, CXXC5, CYB5A, CYB5R3, CYBA, CYC1, CYP27A1, CYTL1, CZIB, DAB2, DAZAP1, DBI, DBP, DCAF5, DCT, DCTN1, DCTPP1, DCUN1D5, DDA1, DDOST, DDX1, DDX11, DDX18, DDX27, DDX39A, DDX39B, DDX3X, DDX49, DDX5, DDX54, DEK, DENR, DEPDC1B, DERA, DFFA, DHFR, DHRS4, DHX15, DHX16, DHX30, DHX36, DIAPH3, DIMT1, DIS3L, DKC1, DLAT, DLC1, DLD, DLGAP5, DMAC1, DNAJB1, DNAJC1, DNAJC2, DNAJC9, DNM2, DNMT1, DNPH1, DONSON, DPM1, DSN1, DSTN, DTL, DTYMK, DUSP1, DUSP2, DUT, DVL2, DYNC1H1, DYNC1I2, DYNC2I2, DYNLT2B, E2F1, E2F8, EAPP, EBNA1BP2, EBP, ECI1, ECI2, ECT2, EDNRB, EEF1B2, EI24, EIF1, EIF1AX, EIF2A, EIF2B2, EIF2S1, EIF2S2, EIF2S3, EIF3A, EIF3B, EIF3E, EIF3H, EIF3I, EIF3M, EIF4A1, EIF4A3, EIF4B, EIF4H, EIF5A, EIF5B, EIF6, ELAC2, ELAVL1, ELK1, ELOC, ELP4, ELP5, EMC8, ENC1, ENDOG, ENO1, ENOPH1, ENY2, EPN1, EPS15, ERCC1, ERGIC3, ERH, ERI3, ESCO2, ESD, ETHE1, EVL, EXOC1, EXOSC2, EXOSC4, EXOSC5, EXOSC8, EZH2, F2R, FABP5, FAF2, FAHD2A, FAM111B, FAM167B, FAM174C, FAM177A1, FANCA, FANCD2, FANCG, FANCI, FANCL, FARSA, FARSB, FAU, FBL, FBLN1, FBXO17, FBXO5, FCGR2A, FCGRT, FDFT1, FDPS, FEN1, FIBP, FKBP1A, FN1, FN3K, FNBP4, FOXM1, FRMD4A, FSCN1, FUNDC2, FYRD1, G6PC3, GADD45GIP1, GALE, GAPDH, GAR1, GART, GAS2L3, GATAD2A, GBP1, GCC2, GCSH, GDF15, GDI2, GEMIN2, GET3, GGA2, GGCT, GGH, GHITM, GINS2, GLG1, GLO1, GLTP, GMNN, GMPPA, GMPPB, GMPR2, GMPS, GNAS, GNB4, GNG5, GNPNAT1, GNPTAB, GOLGA7, GPAA1, GPANK1, GPI, GPM6B, GPN3, GPNMB, GPR143, GPRIN3, GPX4, GPX7, GRAMD2B, GRINA, GRK2, GRN, GRSF1, GSN, GSPT1, GSTO1, GSTP1, GTF2I, GTF3C5, GTPBP3, GTSE1, GTSF1, GULP1, GYS1, GZMH, GZMK, H1-0, H1-2, H1-3, H1-4, H1-5, H2AC11, H2AC12, H2AC16, H2AC20, H2AC21, H2AC6, H2AC8, H2AX, H2AZ1, H2AZ2, H2BC11, H2BC12, H2BC15, H2BC9, H3-3B, H3C10, H3C2, H3C3, H3C4, H4C3, H4C4, H4C8, HACD3, HACL2, HADH, HADHA, HAT1, HAUS4, HAUS5, HAUS8, HAX1, HCFC1R1, HCST, HDAC1, HDGF, HEBP1, HELLS, HERC1, HES1, HEXA, HIF1A, HINT2, HIRIP3, HJURP, HLA-A, HLA-B, HLA-C, HLA-E, HLTF, HMCN1, HMGA1, HMGA2, HMGB1, HMGB2, HMGB3, HMGN1, HMGN2, HMGN3, HMMR, HNRNPA2B1, HNRNPA3, HNRNPAB, HNRNPD, HNRNPDL, HNRNPF, HNRNPH1, HNRNPH2, HNRNPM, HNRNPR, HNRNPU, HNRNPUL1, HOMER3, HPDL, HPF1, HSBP1, HSD17B10, HSD17B11, HSD17B4, HSP90AB1, HSP90B1, HSPA2, HSPB1, HSPB2, HSPBP1, HSPD1, HSPH1, HTATSF1, HYI, IAH1, ICMT, ID2, IDH2, IDH3G, IER3IP1, IFI16, IFI27L1, IFI30, IFITM1, IFITM2, IFITM3, IFRD2, IFT22, IFT25, IGFBP2, IGFBP5, IGFBP7, IGFLR1, IL2RG, IL32, IL7R, ILF2, ILK, IMMT, IMPDH2, INAFM1, INF2, ISOC2, ISYNA1, ITGAE, ITGB1BP1, ITM2B, JMJD1C, JUN, JUNB, JUND, KCTD15, KDELR1, KDM2A, KDM5A, KHDRBS3, KHSRP, KIF11, KIF14, KIF15, KIF18A, KIF20A, KIF20B, KIF22, KIF23, KIF2C, KIF4A, KIF5B, KIFC1, KLF2, KLHDC3, KLHDC8B, KLHL28, KMT5B, KNL1, KNSTRN, KNTC1, KPNA2, KPNA6, KPNB1, KRCC1, KRTAP19-1, KXD1, LACTB2, LAGE3, LAMTOR1, LAMTOR2, LAMTOR5, LAP3, LAPTM4A, LAPTM4B, LAPTM5, LARS1, LAS1L, LBR, LDHA, LDHB, LGALS3BP, LIG1, LMNA, LMNB1, LMNB2, LRMDA, LRPPRC, LRR1, LRRC42, LRRC58, LRRC59, LSAMP, LSM14B, LSM3, LSM4, LSM5, LTB, LY6K, LYAR, LYPLA1, LYRM4, LZIC, MACROH2A1, MAD2L1, MAD2L2, MAGEA4, MAGEC2, MAGEF1, MAGI2, MAGOH, MAGOHB, MAIP1, MAN1A2, MAOB, MAPRE1, MARCKS, MARCKSL1, MARK3, MAZ, MCC, MCM2, MCM3, MCM3AP, MCM4, MCM5, MCM6, MCM7, MCUR1, MDFI, MDH1, MDH2, MDK, MEA1, MEAF6, MECP2, MED1, MED16, MED29, MEF2C, MELK, METRN, METTL26, MFGE8, MGP, MGST1, MGST3, MICOS10, MICOS13, MIF, MIMS2, MIS18A, MIS18BP1, MITF, MKI67, MLANA, MLEC, MLF2, MLLT6, MMADHC, MMP14, MND1, MOB1B, MOK, MPC1, MPDU1, MRGBP, MRPL11, MRPL12, MRPL13, MRPL14, MRPL15, MRPL16, MRPL17, MRPL2, MRPL20, MRPL27, MRPL28, MRPL3, MRPL34, MRPL37, MRPL39, MRPL4, MRPL45, MRPL50, MRPL51, MRPL52, MRPS10, MRPS12, MRPS15, MRPS16, MRPS18A, MRPS18C, MRPS23, MRPS25, MRPS28, MRPS34, MRPS35, MRPS7, MRPS9, MRTO4, MSH2, MSH6, MSRB2, MT-ATP6, MT-ND3, MT1E, MT1G, MT2A, MTCH2, MTERF2, MTF2, MTFR1L, MTG1, MTHFD1, MTMR14, MTSS1, MTX1, MVB12A, MXD3, MYADM, MYBL2, MYC, MYL6B, MYLIP, MYO10, MYO1B, MZT1, MZT2A, MZT2B, NAA20, NAA38, NAA50, NABP2, NACA, NAE1, NAP1L1, NASP, NBL1, NCAPD2, NCAPD3, NCAPG, NCAPH, NCBP3, NCLN, NCOA1, NDC80, NDUFA13, NDUFA6, NDUFA7, NDUFAB1, NDUFAF3, NDUFAF6, NDUFAF8, NDUFB1, NDUFB11, NDUFB2, NDUFB6, NDUFB7, NDUFB8, NDUFB9, NDUFC1, NDUFC2, NDUFS3, NDUFS6, NDUFS7, NDUFS8, NDUFV1, NDUFV2, NEIL3, NELFCD, NELFE, NES, NEU1, NF2, NFE2L2, NHP2, NICOL1, NIT2, NKG7, NME1, NME2, NME4, NOA1, NOAZFP, NOL7, NOLC1, NOM1, NONO, NOP14, NOP16, NOP9, NOPCHAP1, NOSIP, NPC2, NPM1, NPM3, NR2C2, NR2C2AP, NR2F2, NR2F6, NR4A1, NR4A2, NRBP1, NRDC, NREP, NRGN, NRM, NRN1, NSD2, NSG1, NT5C, NT5C3A, NT5DC2, NT5DC3, NTAN1, NUB1, NUCKS1, NUCLEOLIN, NUDC, NUDT1, NUDT21, NUDT22, NUDT4, NUDT5, NUF2, NUFIP2, NUP155, NUP214, NUP37, NUP54, NUP62, NUP93, NUSAP1, NUTF2, OAF, OAS3, OBSL1, OCIAD1, ODC1, OGA, OIP5, OPTN, ORC5, ORC6, ORMDL1, OSBPL1A, OSBPL9, OSGEP, OSTC, OXA1L, P4HB, PA2G4, PABPC4, PACSIN3, PAFAH1B3, PAGE1, PAGE5, PAICS, PAK1IP1, PAK2, PAM16, PAQR4, PARPBP, PARVA, PAX3, PBK, PBRM1, PCBP4, PCDH7, PCK2, PCLAF, PCNA, PCOLCE, PDAP1, PDCD1, PDCD5, PDCD6, PDE12, PDE6D, PDHA1, PDIA4, PDIA6, PDLIM1, PDLIM2, PDLIM4, PDLIM7, PDXDC1, PDZD11, PEBP1, PEDS1, PELP1, PEMT, PEPD, PET100, PFDN5, PFKL, PFN2, PGAM1, PGD, PGP, PHACTR1, PHAX, PHB1, PHB2, PHF1, PHF19, PHGDH, PHLDA2, PIGP, PIK3C3, PIK3R2, PIN4, PIP4K2A, PITPNA, PKM, PKMYT1, PLAAT4, PLEC, PLK1, PLK2, PLOD3, PLP1, PLS3, PLSCR3, PLTP, PMEL, PMP22, PMPCA, PMPCB, PNKD, PNMA5, PNRC1, POC1A, POLA1, POLD1, POLD2, POLD3, POLDIP2, POLQ, POLR2B, POLR2I, POLR2L, POLR3K, POMP, POP4, POP7, PPA1, PPAN, PPAT, PPDPF, PPFIBP1, PPIA, PPIB, PPIE, PPIG, PPIH, PPM1G, PPP1CA, PPP1CB, PPP1CC, PPP1R14B, PPP2R1A, PPP4C, PPP5C, PPP6R1, PPT1, PPWD1, PRAME, PRC1, PRDX1, PRDX2, PRDX3, PRDX4, PRKAA1, PRKACA, PRKACB, PRKAR1A, PRKCSH, PRKDC, PRMT1, PROCR, PRPF19, PRPF4, PRR14, PRSS21, PRXL2B, PSAP, PSAT1, PSIP1, PSMA2, PSMA3, PSMA4, PSMA5, PSMA6, PSMB1, PSMB10, PSMB2, PSMB3, PSMB5, PSMB6, PSMB7, PSMB8, PSMC2, PSMC3, PSMC4, PSMD1, PSMD2, PSMD3, PSMD4, PSMD6, PSMD7, PSMD8, PSMG1, PSRC1, PTGR1, PTGR3, PTMA, PTOV1, PTPA, PTPRC, PTPRJ, PTRH1, PTRHD1, PTTG1, PTTG1IP, PUM2, PXMP2, PYCR1, PYURF, QDPR, QRICH1, QTRT1, RAB13, RAB21, RAB34, RAB4B, RABGGTB, RABL6, RAC1, RACGAP1, RAD21, RAD51, RAD51AP1, RALGAPA1, RALGDS, RALY, RAN, RANBP1, RANBP2, RANBP3, RANBP9, RARB, RASGRP3, RBBP4, RBBP8, RBM17, RBM22, RBM26, RBM3, RBM42, RBX1, RCC1, RCC2, RCCD1, RCN1, RECQL4, RENBP, REST, REX1BD, REXO2, REXO4, RFC2, RFC4, RFC5, RFXANK, RHEB, RHOB, RHOBTB3, RICTOR, RIMS2, RMDN1, RMI2, RNASE1, RNASEH1, RNASEH2A, RNASEH2B, RNF113A, RNF145, RNF220, ROCK1, ROMO1, RPA1, RPA3, RPAIN, RPE, RPL13, RPL15, RPL18A, RPL22, RPL23A, RPL26, RPL26L1, RPL30, RPL31, RPL32, RPL34, RPL35, RPL36, RPL36AL, RPL37A, RPL39L, RPL4, RPL41, RPL7, RPL8, RPLP0, RPP30, RPP40, RPS11, RPS12, RPS14, RPS15A, RPS16, RPS17, RPS18, RPS25, RPS26, RPS27, RPS27L, RPS29, RPS4X, RPS5, RPS6, RPS9, RPSA, RRAGA, RRBP1, RRM1, RRM2, RRP7A, RSBN1, RSL24D1, RSRP1, RTF1, RTL8A, RTL8C, RTN4, RTRAF, RUFY3, RUNX1, RUVBL1, RUVBL2, S100A1, S100A13, S100B, SAC3D1, SAE1, SAMD9, SAP30, SAP30L, SARAF, SASS6, SCARB2, SCMH1, SDHB, SDHC, SDHD, SDR39U1, SEC11C, SEC61B, SEH1L, SELENOH, SELENOP, SEM1, SEPHS1, SEPTIN11, SERBP1, SERPINE2, SERPINF1, SERPINH1, SETBP1, SF3B2, SF3B4, SFPQ, SGK1, SGO1, SGO2, SH3BGRL3, SH3BP1, SHCBP1, SHMT2, SHOC2, SIAH2, SIGMAR1, SIN3B, SIPA1, SIRT2, SIVA1, SKA2, SKA3, SLBP, SLC19A1, SLC25A1, SLC25A13, SLC25A3, SLC25A39, SLC25A4, SLC25A40, SLC25A5, SLC29A1, SLC2A4RG, SLC38A2, SLC39A4, SLC43A3, SLC66A3, SLC6A8, SLIRP, SLX9, SMAP1, SMARCA4, SMARCB1, SMARCC1, SMC1A, SMC2, SMC3, SMC4, SMC6, SMCHD1, SMG1, SMIM29, SMYD3, SNAPC2, SND1, SNRNP25, SNRNP40, SNRNP70, SNRPA, SNRPA1, SNRPB, SNRPC, SNRPD1, SNRPE, SNRPF, SNRPG, SNRPN, SNX1, SORT1, SOX10, SOX4, SPAG5, SPARC, SPC24, SPC25, SPDL1, SPIDR, SPOCK2, SPP1, SPPL3, SPTBN1, SPTSSA, SQLE, SRGN, SRI, SRM, SRP72, SRP9, SRPRA, SRRT, SRSF1, SRSF10, SRSF2, SRSF3, SRSF9, SSBP1, SSBP3, SSBP4, SSNA1, SSR3, SSRP1, ST3GAL1, STARD3NL, STK10, STMN1, STMP1, STOM, STOML2, STRN, STXBP1, SUB1, SUMO2, SUPT16H, SURF1, SYNCRIP, SYS1, TACC1, TACC3, TACO1, TAF1B, TALDO1, TATDN1, TBC1D7, TBCB, TBCD, TBPL1, TCEAL4, TCEAL8, TCEAL9, TCEANC2, TCF19, TCF25, TCIRG1, TEDC1, TESC, TFAM, TFAP2A, TFDP1, TFG, THOC3, THOP1, THRAP3, TIMELESS, TIMM10, TIMM13, TIMM17B, TIMM21, TIMM23, TIMM29, TIMM50, TIMM8B, TIMM9, TIMP1, TIMP2, TK1, TKT, TM9SF3, TMBIM4, TMED2, TMEM101, TMEM106C, TMEM109, TMEM138, TMEM14C, TMEM160, TMEM170A, TMEM256, TMEM263, TMEM69, TMEM70, TMEM97, TMPO, TMSB4X, TMUB1, TMX1, TOLLIP, TOMM22, TOMM40, TOP1MT, TOP2A, TOR2A, TOR3A, TP53, TPD52L2, TPI1, TPM2, TPM4, TPRKB, TPT1, TPX2, TRAP1, TRIM27, TRIM28, TRIM44, TRIP10, TRIP12, TRIP13, TRMT61B, TROAP, TSC22D1, TSC22D3, TSC22D4, TSEN54, TSLIG3A, TSN, TSPAN4, TTC27, TTC3, TTC39A, TTF1, TTK, TTLL12, TUBA1A, TUBA1B, TUBA1C, TUBB, TUBB3, TUBB4A, TUBB4B, TUBB6, TUBG1, TXN, TXNDC17, TXNDC5, TXNL1, TXNL4A, TXNRD1, TYMS, TYRP1, UBA1, UBA2, UBA5, UBA52, UBB, UBC, UBE2A, UBE2C, UBE2E1, UBE2I, UBE2K, UBE2M, UBE2N, UBE2S, UBE2T, UBE2V2, UCHL5, UCK2, UFM1, UHRF1, UNG, UQCC2, UQCC3, UQCC5, UQCC6, UQCRC1, UQCRFS1, UQCRH, UQCRQ, URI1, UROD, USP1, USP14, USP33, USP36, USP46, UTP11, UTP18, VARS1, VAT1, VCF1, VDAC1, VDAC2, VDAC3, VEGFA, VIM, VMA21, VPS13A, VPS29, VPS37B, VPS51, VRK1, WAPL, WARS1, WBP1, WDR1, WDR18, WDR43, WDR5, WDR76, WNK1, WSB1, WSB2, WWTR1, XPO1, XRCC1, XRCC5, XRCC6, XTBD1, XXYLT1, YBX1, YDJC, YEATS4, YIF1B, YWHAE, YWHAH, YWHAQ, ZBTB11, ZBTB20, ZBTB38, ZC3H13, ZDHHC13, ZFP36L2, ZNF106, ZNF22, ZNF280D, ZNF322, ZNF367, ZNF562, ZNF580, ZNF644, ZNF706, ZNF738, ZNF93, ZNHIT6, ZNRD2, ZRANB2, ZWINT
